Paper: PMC5503619
Gene lists read by software from the paper's tables and supplementary files (Rummagene). Names were converted to human gene symbols, whatever the organism studied; row order is not kept.

Column: oncotarget-08-39367.nxml--Gene_symbol
Caption: other groups. Differently expressed genes were identified in each group: 194 genes in group 1,7**3**  Specific-upregulated genes in each molecular groupDEFA5DUOX2KLK12ALDOBGABRPLOC653061APOBEC1C2CD4BMUC5ACSEZ6L2CCDC58MOCOSFAM81AMTHFD2SLC7A11PBKMAD2L1LDHBSEH1LCDCA2HOPXTAGLNGREM1THBS4COL3A1PRRX1RAB31MYL9CTSKSPARCDSC3CAB39LASXL1ERP27ZMYND8ACSL6GMEB2HPDLTSPAN6C8orf33
Genes (39): MYL9 APOBEC1 HPDL LDHB HOPX ERP27 MOCOS GABRP MIX23 MTHFD2 DUOX2 KLK12 TAGLN ALDOB C2CD4B SEH1L PRRX1 ACSL6 DSC3 CAB39L ASXL1 MAD2L1 SLC7A11 GMEB2 ZMYND8 C8orf33 TSPAN6 DEFA5 CTSK PBK CDCA2 COL3A1 MUC5AC GREM1 SEZ6L2 THBS4 FAM81A SPARC RAB31
